Paper: PMC11153122
Gene lists read by software from the paper's tables and supplementary files (Rummagene). Names were converted to human gene symbols, whatever the organism studied; row order is not kept.

Column: jrd-70-169.nxml-Table_3-Follicular_fluid_concentration
Genes (6): CYP11A1 CYP19A1 FCGR1A HSD3B1 NUCB2 STAR

Column: jrd-70-169-s001.pdf-0-Unnamed_0
Genes (10): ACTB CYP11A1 CYP19A1 FCGR1A HSD3B1 IL10 IL1B IL6 STAR TNF
